Gene lists read by software from the paper's tables and supplementary files (Rummagene). Names were converted to human gene symbols, whatever the organism studied; row order is not kept.

Genes (5): TRPC6, TRPV4, TRPC3, TRPV1, TRPA1
Column: elife-74948.nxml--Channel
Caption: detected SGN nerve terminal positive reactivity toward TRPV4 (Figure 5) and other TRP channels (**Table 4**)  Expression of transient response potential (TRP) channel in spiral ganglion neuron (SGN) soma and nerve terminals.The table shows a summary of immunofluorescent detection of TRP channels at SGN cell body (soma) and nerve terminalsTRPA1TRPC3TRPC6TRPV1TRPV4

Paper: PMC8942473
